Paper: PMC6412074
Source: Rummagene, which extracts columns of genes from supplementary tables. Genes are given as human symbols even where the study used another organism, and not in the table's order.

Column: mmc22.xlsx-kinase_signatures-The_survival_p_values_of_the_18_kinases_for_each_type
Caption: 2d, and the frequencies of these characteristics within the five subtypes are shown in **Supplementary Table 6**  Supplementary Table S6Baseline Characteristics and kinase signatures of the Ph1,Ph2,Ph3,Ph4,and Ph5 subtypes(n=69)
Genes (18): NRBP2, MAP3K8, MAPK11, MAPK15, CDK9, CDC7, PDPK1, STK4, CSNK1A1, CDK3, GSK3A, PLK3, IKBKE, NEK3, PDK3, AXL, ULK3, BRAF

Column: main.nxml--Kinases; mmc26.xlsx-Supplementary_Table_10-Kinases
Caption: 29 non-overlap kinases that were associated with PFI or OS as potential therapeutic targets (**Table 1**)  Kinases associated with survival of HGSOC patientsPI3K/AkT/mTOR pathwayAKT1PRKAA2PRKACAPRKCAPRKCZRPS6KA1RPS6KA3RPS6KB1PKN1Cell cycleCDK2CDK4CDK5DNA damageCDK6CDKL5DYRK2MAPK pathwayMAPK1MAPK3MAPK9MAPKAPK5RAF1Wnt signalling pathwayCSNK1A1CSNK1EGSK3ACAMK2AImmune associated targetsJAK2HCKLYNOthersSTK17APRKD2
Genes (29): CDK5, CSNK1E, CDK4, AKT1, CSNK1A1, PRKD2, CDK2, CDKL5, RPS6KA1, JAK2, PRKCA, MAPK9, RAF1, PRKACA, MAPKAPK5, CAMK2A, MAPK1, LYN, PRKAA2, GSK3A, PRKCZ, STK17A, PKN1, CDK6, RPS6KB1, DYRK2, MAPK3, RPS6KA3, HCK

Column: mmc25.xlsx-Supplementary_Table_9-Cox_regression_and_multiple_testing_p-value_correction_with_taking_age_stage_grade_and_chemo-response_into_account_for_14_kinases_associated_with_PFI
Caption: poor PFI or OS, respectively (Fig. 3c, Fig. S7, Fig. S8, Supplementary Table S8, **Supplementary Table S9**)  Supplementary Table S9Cox regression and multiple testing p-value correction with taking age, stage and grade into account for kinases associated with clinical outcome
Genes (28): CDKL5, PRKAA2, MAPKAPK5, CSNK1E, JAK2, AKT1, RPS6KA3, CSNK1A1, RPS6KA1, MAPK9, PRKCZ, RAF1, CAMK2A, MAPK3, MAPK1, GSK3A, PKN1, CDK2, CDK4, LYN, STK17A, HCK, RPS6KB1, CDK5, PRKD2, CDK6, PRKACA, PRKCA

Column: mmc20.xlsx-Supplementary_Table_4-Kinase; mmc24.xlsx-mean_value_PFI-kinase; mmc24.xlsx-mean_value_OS-kinase; mmc24.xlsx-KSEA_PFI-kinase; mmc24.xlsx-KSEA_OS-kinase; and 1 more
Caption: of substrates was 11 and the median number of substrates was 4 (Fig. S4a, **Supplementary Table 4**)  Supplementary Table S4Numbers of substrates for each kinase
Genes (170): CSNK2A1, PRKG1, MAP3K19, ATR, MAP3K6, CLK2, NEK3, PAK1, MTOR, CAMKK1, FER, ULK3, MAP2K6, IKBKE, HCK, CAMK2A, MAP2K3, MERTK, PDK1, CDK2, TRPM7, PDK4, MARK2, EEF2K, CDKL5, PRKDC, IRAK1, RPS6KA4, CLK1, DYRK2, CAMK2D, CDK7, CAMK1, MAPK8, FYN, ABL2, PRKCH, PRKCZ, BUB1, SCYL2, RET, CDC7, MST1, CDK1, CHEK2, WEE1, ROCK1, PRKCG, EGFR, TGFBR2, ARAF, MAPK3, PRKAA2, NLK, CDK4, RPS6KA2, CAMK2G, MAPK14, RPS6KB2, PRKD1, AURKB, CDK14, RPS6KA3, STK4, ROCK2, RPS6KA5, PRKCA, PLK1, PTK2, PRKACA, SGK1, MARK3, MAPKAPK5, PRKCI, MAPKAPK2, DYRK1A, MAP3K8, MAPKAPK3, CSNK1E, RPS6KA1, MELK, CAMK2B, CDK3, PLK3, PIM2, JAK3, MAP2K2, PKN1, MAP2K1, ACVR1, IRAK4, TBK1, CDK9, CSNK2A2, CDK5, PRKG2, TRIB3, AKT2, NRBP2, SRPK2, IRAK3, STK38, PKMYT1, PRKD2, PRKCQ, UHMK1, AKT1, WNK1, PRKCB, BRAF, STK39, RIPK2, RAF1, SRPK1, GSK3B, PRKAA1, CAMK4, JAK2, DYRK4, MAPK11, LCK, PRKCD, PDK3, CDK16, ATM, PIM1, CHEK1, MAPK10, NUAK1, MAPK1, DYRK1B, BMX, CSNK1A1, MAPK13, STK17A, GSK3A, MKNK2, IKBKB, MAP2K4, MAPK6, TNNI3K, MAPK7, HIPK2, PRKCE, BMPR1B, NEK9, MAPK9, STK33, PAK4, PDPK1, MAK, AURKA, PTK6, FAM20C, CSNK1D, STK3, WNK2, MAPK15, LYN, CDK6, SYK, VRK1, SRC, PDK2, MYO3A, RPS6KB1, MAP3K7, MAP3K5, AXL, ABL1

Column: mmc23.xlsx-Activation_loop_sites-gene
Caption: phosphorylation sites from the PhosphoSitePlus database, and 17 sites were detected in the dataset (**Supplementary Table 7**)  Supplementary Table S7Activation loop sites and the linear regression results between kinase activities and the corrsponding intensity of loop sites
Genes (130): PTK6, JAK3, CAMK4, AKT1, PDPK1, DYRK1B, AURKB, MARK2, MERTK, ROCK2, PRKCA, RPS6KA2, RPS6KA5, MAP3K7, CHEK1, PAK1, GSK3B, PRKAA2, MAP3K5, CDK5, PRKACA, RPS6KB1, STK38, ABL1, CSNK1D, PAK4, WEE1, PKN1, MYO3A, CDC7, MAPK7, CSNK2A1, CAMKK1, MTOR, DYRK2, RIPK2, HCK, FER, CSNK1E, MAPK11, EEF2K, PRKD1, TBK1, EGFR, CHEK2, CDK1, PRKCD, TGFBR2, SGK1, BUB1, STK4, CLK2, RPS6KA3, MAPK1, STK39, NEK9, PRKD2, CAMK2G, SRC, MARK3, MAPK15, CSNK1A1, PKMYT1, LCK, RPS6KA1, MAP2K4, MAPK8, IKBKB, PTK2, AURKA, BRAF, CAMK2D, SRPK2, MAPKAPK5, ARAF, RPS6KB2, AKT2, SYK, MAPK14, STK3, CDK16, MAP2K6, MELK, DYRK1A, VRK1, SRPK1, MAPK6, BMX, PRKCE, PRKCZ, LYN, IKBKE, JAK2, FYN, MAP2K1, MAPK3, RAF1, PRKCQ, PLK1, CDK4, PRKAA1, IRAK4, MAP2K3, PRKCB, GSK3A, CAMK2A, MAP3K8, PRKG1, MAPKAPK2, PRKCI, CDK9, MAP2K2, NEK3, ACVR1, CDKL5, AXL, IRAK1, NUAK1, PDK1, HIPK2, ATM, ABL2, ROCK1, ATR, WNK1, PRKDC, CDK7, RPS6KA4, RET, CDK2

Column: mmc19.xlsx-Supplementary_Table_3-kinase
Caption: by its substrates [9,39], we built 17,833 kinase-substrate relationships from public databases (see Methods, **Supplementary Table 3**)  Supplementary Table S3Kinase-substrate relationships from public databases
Genes (438): HIPK3, BRSK2, CSNK1A1L, BMX, CDK5, TGFBR1, LCK, MAP2K7, INSR, MAP4K5, ROCK1, MAPK6, BCKDK, CDC42BPB, DDR2, CDK18, PAK5, CDK10, CERT1, CSNK1D, BRD4, RPS6KA3, NEK4, BMP2K, TLK1, MAP2K5, PRKCI, CAMK2B, TTK, PBK, PRKAA1, STK40, CDK7, GRK4, LMTK2, PRKX, DAPK2, BLVRA, PRKACG, PTK2, PKDCC, TEK, GSK3A, PKMYT1, AKT3, CAMK2A, CDK11A, PRKCZ, PIK3C3, STK25, LYN, FGFR3, CHEK1, SGK2, MAP3K21, PRKD1, TAF1, NEK8, IRAK3, PRKG2, RIOK1, ACVR2B, NUAK1, SGK3, TRIB2, CDK20, EPHB1, TSSK4, DCLK1, STK16, SMG1, CHEK2, PHKB, EPHA4, GRK2, AURKC, DCAF1, VRK1, FAM20C, CDK12, PRKG1, FGFR1, TNNI3K, MKNK2, LRRK2, RAF1, NTRK1, BLK, RIOK3, NEK9, PRKACA, SRC, BMPR1B, MAPK14, CDK1, CLK4, MUSK, JAK3, ENPP3, ROCK2, PIK3R4, SIK2, MAP4K1, RPS6KA5, MKNK1, MAP3K4, MET, LRRK1, ACVR1, MST1, CDK14, BUB1, PRKCE, MAPK10, CAMKK2, PDK4, TSSK2, STK24, CDK19, CDK16, ILK, MAP3K9, CAMK2G, LTK, NEK3, TIE1, ABL1, MAP3K14, HSPA5, FES, MAP3K20, BMPR1A, PLK3, VRK2, HCK, SRPK1, ERN1, KSR2, SCYL2, MAP4K2, PRKD3, PAK6, IKBKB, MOK, ROR2, AURKA, MAP3K6, EPHA8, RPS6KB1, PIKFYVE, SIK1, MAST1, MAP3K2, PTK6, TESK1, WNK2, STK10, IRAK4, MARK4, PRKCG, HIPK4, CSNK2B, PKN2, NEK2, CDK8, PRKAA2, ACVRL1, MAPKAPK5, MASTL, IRAK1, RIPK1, TGFBR2, CDK6, EPHA7, TRPM7, PRKAB1, SCYL3, PIK3CA, MINK1, FYN, MYLK2, TXK, CAMK1, MARK3, HIPK1, CAMK1G, SLK, AKT2, MTOR, BCR, PDK3, PKM, GRK7, DYRK1A, PAK4, MAPK12, PHKA1, YES1, DAPK1, EPHA2, TYRO3, STK4, STK38L, WNK4, PTK2B, CSNK1G1, CSNK1E, CIT, NTRK3, CSNK1G2, MAPK4, RET, ZAP70, PGK1, PAK3, PLK4, CAMK4, CILK1, FASTK, MAPKAPK3, ABL2, GRK5, TRIB3, MAP3K19, WEE1, CDK3, CLK3, MAP2K1, CDC42BPA, PRKACB, PIM1, NEK11, MST1R, ULK3, AKT1, MAP3K12, CSK, CDK13, KIT, EPHA5, BRSK1, PDK2, CDKL5, MAP3K11, PASK, GRK3, SGK1, MAP3K10, CDK11B, RPS6KB2, PXK, ARAF, DYRK1B, ULK1, DMPK, MATK, CDC7, CDC42BPG, CDKL3, DYRK3, MAP3K8, AURKB, NEK7, TBK1, FGFR2, GRK1, PLK2, NME2, MERTK, STK26, GTF2F1, STK33, EPHB3, PINK1, CAMKK1, NUAK2, PKN3, NLK, PDGFRB, ROR1, MAP3K3, PRKCA, STK39, WNK1, TEC, MAPK7, JAK2, CAMK2D, PRKCD, MAP3K5, SYK, RPS6KA2, JAK1, TTBK2, TRPM6, FLT1, NRBP1, CSNK2A2, EGFR, EEF2K, MAP4K4, MAPKAPK2, SCYL1, EPHA6, MAP3K1, ERBB4, IGF1R, MAP2K3, RYK, PRP4K, MAPK11, GSK3B, CAMK1D, AXL, ULK2, PRKCH, MARK1, NRBP2, TTBK1, PRKD2, PRKCQ, TNIK, UHMK1, CDK2, EPHA3, EIF2AK3, MARK2, MAPK13, CLK2, AAK1, CSF1R, PDK1, PIK3CG, KDR, STK36, MAPK1, GRK6, RIPK3, PKN1, DYRK2, WEE2, PDPK1, CDK4, CSNK1A1, IKBKE, MAP2K6, SERPINA2, MOS, RPS6KA4, MAPK8, DYRK4, ACVR1B, CLK1, OXSR1, FGFR4, MYLK, DAPK3, PRKCB, TAOK1, ATM, PAK1, RPS6KA1, FLT3, FLT4, SNRK, INSRR, SRPK2, BMPR2, ITK, CSNK2A1, LATS2, NPR2, STK11, CASK, EPHA1, TNK2, MYO3A, PDIK1L, PAK2, LIMK2, PLK1, MAP4K3, LATS1, FER, MAP3K7, EIF2AK2, TESK2, MAP2K2, PNCK, NEK1, EPHB2, MAK, STYK1, RIPK2, FRK, TGM2, PIM3, NEK6, CDK9, NTRK2, SRMS, TSSK1B, MELK, ROS1, PSKH1, ERBB2, HIPK2, ATR, TYK2, ALK, TP53RK, EIF2AK1, MAP2K4, BTK, TLK2, CHUK, STK17A, VRK3, MAPK3, PRKDC, FGR, EIF2AK4, NME1, DDR1, MAPK15, CDK15, BRAF, STK3, NIM1K, STK38, PIM2, HASPIN, MAP3K13, KSR1, PDGFRA, MAPK9, WNK3, MAST2

Column: mmc24.xlsx-proteome_PFI-kinase; mmc24.xlsx-proteome_OS-kinase
Caption: significantly associated with poor PFI or OS, respectively (Fig. 3c, Fig. S7, Fig. S8, **Supplementary Table S8**)  Supplementary Table S8Nomination of kinases as potential therapeutic targets
Genes (217): WNK1, RPS6KB2, GTF2F1, PBK, CLK1, CSNK1A1, MASTL, MYO3B, CIT, EPHB3, LMTK2, DAPK2, NEK6, MAP2K4, CDK16, PRKD3, MAP2K7, PDK2, CDK18, PDK1, ILK, STK16, MAST2, TLK1, TRIM28, PRKACA, EPHA1, DYRK1B, WNK3, LRRK1, TYK2, TRIO, STK36, BMPR2, CSNK1G1, TTN, DDR1, JAK3, TRPM7, MELK, MAP4K3, BCKDK, ROR1, TGFBR1, TP53RK, CDK7, EGFR, ERBB3, RAF1, PKN3, NRBP1, PGK1, CSNK1E, RPS6KB1, PAK3, PAK4, ADCK5, PRKCZ, VRK3, MAP2K6, PIK3CB, MAP4K2, VRK1, SIK2, MKNK1, CDK6, CSF1R, FGFR1, CDK13, MAP2K3, EPHA4, CDC7, NPR1, PLK1, IGF1R, TAOK1, SMG1, MLKL, DYRK1A, SRC, BUB1B, COQ8B, MET, DAPK1, ERBB4, PRKAB1, DDR2, LRRK2, PAK1, CHUK, CAMK1D, FER, RPS6KA5, WNK2, RIPK3, INSR, PRKCI, CAMKK2, TAOK2, BRAF, WEE1, PRKG1, PIK3C3, CAMK2D, PKM, RIPK2, ATM, PTK2B, ATR, MST1, PRKCQ, MAPK9, PRKCG, CERT1, ADCK1, PRKAA2, AAK1, STK38, ULK3, PRKCB, LIMK2, CDK5, ROR2, DAPK3, CDK4, SYK, PKN1, JAK2, TGM2, RNASEL, IRAK4, MAP3K5, CSK, CAMK1, IRAK1, FYN, GRK6, STK38L, NME1, CLK2, MAP4K1, TBK1, FRK, KALRN, IKBKE, MAP2K5, EPHB4, PRKCA, MAP3K11, HSPA5, SCYL2, CHEK2, AKT3, MAPK13, STK17B, FGR, WNK4, MAP3K6, BLVRA, PRKAA1, NPR2, STK25, STK35, FES, TRIM24, STK39, BCR, MAPKAPK2, CLK3, CHEK1, EEF2K, DCLK1, STK4, ERBB2, BTK, CDK19, MAP2K1, LATS1, HCK, FGFR3, TTK, LCK, PTK7, PDK3, NME2, EPHA2, PIK3R4, PRKD1, BAZ1B, MYLK, TNIK, CLK4, RIOK3, AURKB, CDK1, PRKX, WHR1, NEK3, MAP3K7, PDGFRA, PDGFRB, EPHB2, AKT2, PRKACB, RIOK2, PIKFYVE, GRK3, PRKCE, TRIM33, PIK3CD, IKBKB, CDK14, MAP4K5, MAP3K4, PHKA1, EIF2AK4, ZAP70

Column: mmc21.xlsx-Supplementary_Table_5-substrate
Caption: detected substrate sites for the same kinase as a measurement of the kinase activation/inhibition (**Supplementary Table 5**)  Supplementary Table S5Kinases with average log2ratios of sustrates from 69 HGSOC patients
Genes (695): ILF3, H2BC13, PRKCI, RIF1, CRTC3, TP53, GATA6, SUPT5H, CCNL2, STAT5B, PATL1, SPN, PROSER2, PRKCD, PDE4D, PXN, PIKFYVE, MYLK, PUM1, TCOF1, PRKCA, DSP, YWHAG, ATP5F1C, APC, GMPS, TRIP10, TP53BP1, SMAD1, PIN1, ARHGEF11, NCOA3, HNRNPU, SNX17, PML, TCF3, SCRIB, SPHK2, AIP, CALU, H1-4, ERF, IGFBP3, CRK, PDE3A, NUCKS1, MAP3K3, ORC2, CBY1, PREX1, ILK, NCOA2, CAMSAP2, ACTN1, LRRK2, PRKCQ, DEPTOR, CDK16, PARN, PABIR1, SPAG9, SUFU, CP, ZYX, PPM1B, CHD3, AKT1S1, PSPC1, MCOLN1, POLR1G, EZH2, TAGLN2, RUNX3, RHBDF1, PPP1CA, HBP1, NHERF2, H2BC12, DBNL, U2AF2, MAP7, LMNA, CLNS1A, NUSAP1, MAPK1, PLCB3, OTUD7B, NAF1, FLNB, RCSD1, SIK2, CHAF1B, CDCA7L, ECM2, SYN1, NCBP2, BAZ1A, MTA2, POLR2A, SRRM2, DDX3X, REM1, TRPM7, SF3B1, RASAL3, VTN, CARHSP1, RIGI, CDCA8, STAT5A, PTPN7, KSR1, RUNX2, SPR, SUN2, NHERF1, PPP1R13L, SRSF11, SRF, TSC2, EFHD2, ELL, PRKCE, RABEP1, DBN1, GIGYF2, PAK1, EML3, GPSM2, USP20, KHDRBS1, XRN2, NCBP1, PRKDC, HRC, EMD, ZC3H18, DDX24, DES, MYCBP2, PLEC, MATR3, GLI2, PRCC, PPHLN1, LSP1, STIM1, CDK1, CDC25C, DNAJC5, GNA12, TSC1, NFKB1, CDC16, TAOK3, ATP2B1, KRI1, MPLKIP, DDX54, CDK13, ANKRD17, FOXK2, KNG1, BIRC6, ETV6, CKAP4, MCM3, CACNA1C, VCAN, ZFP36L1, FLNC, DPYSL2, DYRK2, HIRIP3, CCDC82, SHC1, BAIAP2, KRT18, TERF2IP, ETS1, SERPINA10, LIMA1, NIFK, NUCB1, HJURP, GPS1, IRF3, CBL, RAP1GAP, MISP, ZBTB44, RUNX1, NUP50, GOLGA4, CCT2, EP400, C5AR1, PRKAR1A, ARFIP2, OGFR, EIF4ENIF1, CTNND1, PRKAB1, ISCU, DST, KANK1, ECT2, PLK1, CAMK2A, RBM14, ZFP36, CRTC2, LMNB1, ATM, ATP2B2, PFKFB2, PTK2, IRS2, NDE1, SH2D4A, PALM2AKAP2, NDRG2, HSP90AB1, STK39, OPTN, CWC25, ABL1, MLXIPL, VCPIP1, CCDC8, BRAF, DOK1, CTPS2, CDCA5, KIF13B, CALD1, RPS6KA3, KMT2C, POU2F1, VHL, SAMHD1, RB1, USF1, ATXN2L, GORASP2, CFTR, FGA, PPP1R12C, MARCKS, RAMAC, CCDC6, CAMK2D, SLC9A1, NAP1L4, DMAP1, SRSF2, LIG3, NDRG1, HMGN1, HMGA2, MYH9, PTPN1, VIM, ATN1, RIOK2, RPS14, CDH1, APOB, RAF1, AHNAK, EEF2, NCOA1, CAD, MAP4, JUNB, LASP1, MORC2, ADD1, NOLC1, KIF11, CCNE1, CNOT12, PRKD1, HADHA, CAMK2G, STMN1, SFPQ, GAB2, DDX39B, JUN, EIF4B, DNM1L, DUSP16, RAD18, H2BC17, PRKAR2B, AIMP1, RAPGEF2, CCNY, SENP2, USP16, CAMKK2, CD44, ZC3HC1, LATS1, PKM, ALB, PTPN3, XRCC1, PPP1R14A, SERPINC1, HNRNPD, AJUBA, APOL1, EPB41, DAPK2, CTTN, CLASRP, FRS2, ANKLE2, KDM2A, PTPN2, SNRNP70, SETDB1, H2BC3, PTGES3, RPS3, PDPK1, UBA1, TYROBP, NOS3, HSP90AA1, MARK2, ZBTB4, H2BC9, GFPT1, PHGDH, PTK2B, FN1, PDHA2, PPP1R12A, DDX3Y, MAPKAPK2, ACLY, MAPK3, MAPK13, TOPBP1, XRCC6, AHSG, PER1, RPTOR, PDHA1, HTT, LIG1, CGN, YWHAB, CC2D1A, PGAM1, SSB, MDC1, ABL2, ZRANB2, CHEK1, PDE4A, TOP2A, ABCF1, MECOM, WWC1, LIPE, TBC1D1, NME1, PECAM1, RSF1, DGCR8, DYRK1B, RBMX, PHF8, DAPK1, NSFL1C, BAD, IRF5, PSIP1, GYS1, H1-10, HDAC1, HMGA1, ADD2, HNRNPA2B1, USP1, CTNNB1, TICRR, MARK3, NDC80, SORBS3, KIF4A, FCER1G, SAFB2, SRC, KLC1, SNW1, VDAC2, H1-5, CDK12, FXYD1, NCOR1, TOR1AIP1, TRIP12, WNK1, ANXA2, ZC3H11A, PSMD2, PTBP1, NFATC1, CELF1, SPP1, BCLAF1, METTL1, PEA15, ACACA, KAT5, RBM17, PI4KB, TAB1, RAN, LRWD1, RCN1, RAD23B, FLNA, RRAS2, ARNT, NOC2L, SRSF1, RRAS, JUND, BUB1B, YWHAZ, BRCA1, PSMD11, MDM4, RAB1A, SQSTM1, POLD3, CLK2, RALY, NPAT, TAB3, CRIP2, MCL1, GPN1, SSRP1, ABI1, OCLN, TRIM28, MAPK14, CLIP1, LRP1, PRKACA, DYRK1A, AMOT, PRRC2C, RANBP2, SCML2, TMEM132A, BCL6, EXOC7, MOB1B, TGOLN2, PGR, HDAC2, RPS6KA4, TPD52, YES1, EEF1B2, EIF4G1, NCF1, DDX39A, HSPB1, COBLL1, EGFR, PFKFB3, VASP, MAP2, PAXBP1, APLP2, PAICS, PTEN, HTATSF1, CIC, ADAM10, FOXO1, RCC1, MEF2C, KPNA4, DSN1, MAPKAP1, MSLN, PPP2R5D, KLF3, HNRNPC, NHS, SP100, LCK, LIFR, H2BC11, SH2D3C, PKN2, DPYSL3, YAP1, DDA1, TARDBP, SRSF4, PTS, OSBPL11, CAMSAP1, KRT8, MARK1, SERPINA1, TBC1D4, MEF2A, WFS1, ULK1, PDCD4, ANAPC1, RFC1, BCL2L11, TSC22D4, HSPB6, CDK11B, SOS1, MYH10, ARID4A, IWS1, STAT3, SLC12A6, H2BC15, NRBP1, SUDS3, BAG3, ARHGEF7, USP24, POLR1A, ITGA4, NPM1, SF1, RBBP5, PPP1R7, NEK6, TUBA1C, HDAC7, NUP153, STAT1, EIF4EBP1, SLC12A7, RBL2, LUZP1, FYN, TAGLN, MED1, CEP131, ASAP2, MAP2K6, NEK7, NBN, EEF2K, MUC1, DDX17, IKBKB, SIRT2, ARHGAP22, SF3A1, ADD3, MFGE8, F11R, NUP107, PPP1R1B, KTN1, SIRT1, IL16, RBM27, NUP98, CEP170B, C3, UNG, EIF4A3, CDK2, AKT1, CAMKK1, ARHGDIA, DEK, SIN3A, MARCKSL1, PRR5, UTP18, FOXL2, ILRUN, IQGAP1, SLAIN2, RBL1, AKAP13, CHEK2, RBM3, XRCC4, ARHGEF6, MKI67, MELK, JAK2, ARHGAP35, PARD3, CYLD, CCDC88A, RPS6KA1, CERT1, ZMYM2, HMGN2, CFL1, SPIN1, CAV1, FBXO4, PTPN12, MAF1, ALKBH5, FSCN1, MPRIP, EEF1D, ELAVL1, DAXX, H3-4, PIK3AP1, H2BC14, CUX1, HSPB8, H2BC26, ARHGEF2, RBMXL1, CLSPN, APOA2, H1-2, EVA1A, ARFIP1, CAV2, CANX, CD247, EIF4H, WDR62, ATR, ZNF768, CBX3, NUMB, BUB1, CD2BP2, LMO7, XPO1, RBM39, ARID1A, SLTM, RBM33, TTF2, PDAP1, MCM2, GPBP1L1, LRCH3, NUCLEOLIN, PPME1, RPA1, ATRIP, GCFC2, SSH3, ADAM17, TPX2, KLC2, HDLBP, NAGK, TRA2A, NELFE, NUMA1, SMARCC2, NFATC4, EPS15, LAMB1, ERRFI1, NF2, VGLL4, PDLIM5, STUB1, GTF2I, CHD4, H2BC5, IRS1, ATP5IF1, LARP1, SMARCA4, UTP14A, MGAT4A, HSF1, DNMT1
